Paper: PMC12786133
Source: Rummagene, which extracts columns of genes from supplementary tables. Genes are given as human symbols even where the study used another organism, and not in the table's order.

Column: cells-15-00006.nxml-Table_2-Human_Gene
Genes (56): AGA AP5Z1 ARSB ASAH1 ATP13A2 CLN3 CLN5 CLN6 CLN8 CTNS CTSA CTSD CTSF CTSK DNAJC5 FUCA1 GAA GALC GALNS GBA1 GBA2 GLA GLB1 GM2A GNE GNPTAB GNPTG GNS GRN GUSB HEXA HEXB HGSNAT HYAL1 IDS IDUA KCTD7 LAMP2 LIPA MAN2B1 MANBA MCOLN1 MFSD8 NAGA NAGLU NEU1 NPC1 NPC2 PPT1 PSAP SCARB2 SGSH SLC17A5 SMPD1 SUMF1 TPP1

Column: cells-15-00006.nxml-Table_3-Human_Gene
Genes (7): GAA GBA1 GLA GUSB IDS IDUA NPC1
